Source: Rummagene, which extracts columns of genes from supplementary tables. Genes are given as human symbols even where the study used another organism, and not in the table's order.

Genes (7): TRAF6, IL6, ICAM1, GAPDH, CCL5, IRAK1, CCL2
Column: srep27091.nxml--Gene
Caption: to the reference experimental group using the 2−△△CT method. PCR primers used are listed (**Table 1**)  Real-time PCR primers and miR-146a TaqMan primersIRAK1TRAF6IL-6MCP-1RANTESMIP-2ICAM-1IL-1βTNF-αIl-10GAPDHGene namemmu-miR-146a

Paper: PMC4890025
